Paper: PMC10348600
Gene lists read by software from the paper's tables and supplementary files (Rummagene). Names were converted to human gene symbols, whatever the organism studied; row order is not kept.

Column: NIHMS1905388-supplement-2.csv--Unnamed_4
Caption: in vivo dataset and the HSEs recapitulated 16 of the 18 pathways (Figures S5F–S5H; **Table S1**)
Genes (74): DSC1 LAMB3 OCLN TNFSF10 COL4A2 SEMA3F COMP L1CAM SEMA5A COL9A3 JAG1 COL1A1 TGFA CDH1 DSG1 IL20 LAMC2 CADM1 JAG2 HBEGF NAMPT TNF DSG2 DLL1 EFNA5 TGFB1 CD99 EREG LGALS9 EPGN LAMC1 EFNA4 SEMA3C F11R PROS1 CEACAM1 GDF15 NRG1 THBS1 NECTIN1 LAMB1 POSTN HSPG2 EFNA1 COL4A5 LAMA3 COL4A6 IFNK LAMB2 THBS2 SEMA4A EFNA3 WNT5A IL24 PRSS3 MIF FN1 GRN EFNB1 DSC2 WNT10A ANGPTL4 GAS6 CD46 MPZL1 PTN TNC AGRN AREG EFNB2 MDK WNT7A IGF2 LAMA5

Column: NIHMS1905388-supplement-2.csv--Unnamed_5
Caption: in vivo dataset and the HSEs recapitulated 16 of the 18 pathways (Figures S5F–S5H; **Table S1**)
Genes (48): CD36 CD47 SDC4 EPHB4 ERBB3 NOTCH1 DSG2 DSC3 TYRO3 CD44 FZD6 CEACAM5 CD99 ACKR3 PLXNA1 EGFR AXL CDH1 NUCLEOLIN NOTCH2 INSR L1CAM PLXNB2 TNFRSF10A SORT1 F2R EPHB3 NOTCH3 TGFBR2 PTPRZ1 PARD3 PLXNB1 DAG1 EPHA1 MPZL1 LRP1 DSG1 NECTIN4 F11R EPHA4 TNFRSF1A FZD3 SDC1 JAG1 CADM1 F2RL1 EPHA2 OCLN

Column: NIHMS1905388-supplement-3.csv--Unnamed_1
Caption: multiple EMT studies was used to score the EMT signature in the different samples (**Table S2**)
Genes (49): MMP1 DARS1 SEC61G PLS3 VIM SNAI1 ASMT VEGFA FN1 IGFBP4 MMP9 STC2 RAD51B MMP2 LAMC2 SLC2A1 RSBN1 TMEM94 PCF11 FBLN1 BNIP3L CMTM3 TPM1 HK2 HIF1A FOXN1 TIMP2 TF CCN2 SAP30 TAGLN SEMA5A LGALS1 NARF GPI SNAPC1 GTF2IRD2B MLPH TCAF2 GNAI2 S100P INHA IGFBP3 GTF2IRD2 EPAS1 SNAI2 DOLK VDAC1 ZMYND8
